Paper: PMC3299602
Gene lists read by software from the paper's tables and supplementary files (Rummagene). Names were converted to human gene symbols, whatever the organism studied; row order is not kept.

Column: 1476-511X-11-31.nxml--Gene
Caption: and purity, cDNA synthesis and qPCR analysis were performed as described recently in detail [**2**]  Characteristics and performance data of the primers used for qPCR analysis and reference gene-stability measure MReference genesATP5G1GPIRPS9β-ActinSDHATarget genesSOD1TXNR1GPX1HO-1UGT1A1NQO1MGST1
Genes (11): UGT1A1, TXNRD1, GPI, RPS9, NQO1, HMOX1, GPX1, MGST1, SOD1, SDHA, ATP5MC1
